Gene lists read by software from the paper's tables and supplementary files (Rummagene). Names were converted to human gene symbols, whatever the organism studied; row order is not kept.

Genes (1271): CLDN15, LZTS1, PLEKHG4B, PPARG, SOX7, GCNT1, BAIAP2L2, PHLPP1, PARP16, NBEA, LCE2A, WNT5B, DBNDD2, GLDC, F2RL1, CXCL5, NRCAM, KCNMB4, ADORA1, DLX6, GABRD, JUP, UCHL1, ZBTB46, JPH3, RNF150, ADAMTSL1, LOC124904411, GGT1, ABCG4, APCDD1, GALNT6, SLC27A6, S1PR2, FABP4, PEX11A, SH2D4A, SPSB3, NTRK2, H2BC5, TCF7L1, CYYR1, RNF24, NAP1L5, TRIM6, IGSF1, ADAMTS2, FBLN7, KLHDC9, FBXO32, QPCT, AADAT, CREB3L2, BEND5, CACNG4, DNM1, NLRX1, SLIT2, RSAD2, TES, FBXO15, H4C12, ZNF704, HAS3, TMEM117, IGSF3, COL6A3, MNX1, LYNX1, UTP14C, KIAA1549, MSRB2, MYRF, EPHA2, ZSCAN31, C1orf115, SLC2A3, COL14A1, ANKS1B, RAPGEFL1, TNFAIP2, HDIP1, LIN7A, ARFGEF3, SERPINI1, NOX4, ZNF141, PIR, ACSL6, ZNF516, MAPT, RIMBP3B, PGF, DRD1, LGALSL, SLCO1C1, ELL3, NR5A2, ITGA5, GUCY1A2, EIF4E3, HECW2, PACSIN3, SVEP1, ERAP1, EFNA3, MEIS3, DBNDD1, RAB11FIP1, HYI, PPARGC1B, CREB3L4, CD24, ARMCX5-GPRASP2, ZHX2, PLEKHG3, ATCAY, PCNX2, ZNF853, ZNF311, DOK5, TLL1, LOC728392, MXRA8, ITGB8, RORB, LAMA4, MRGPRF, HEYL, SOX3, ZC3H6, WNK2, FHAD1, MAN1C1, SEL1L3, GABRE, STAR, RIN2, TMEM184A, ADAM33, FLNC, PPL, AFDN, CSTB, TCF12, IL12B, MMP15, ISY1-RAB43, FHDC1, HMGN5, NUPR1, TMEM100, STAC, CYB5R2, MVB12B, MKRN3, INAVA, NR2F1, EVC, SHF, OSBPL10, DEPTOR, TLR5, ELAPOR2, RGS5, SHC2, RELB, OSBPL7, LBH, EYA4, GYG2, CA5B, GABRA4, AVPR1A, SFRP1, H3C6, TMEM8B, SYT3, TMEM52B, RIMBP3, SMPDL3B, RGS20, PPP1R3F, SLC16A13, PRKG1, GDPD1, FZD3, PTPRQ, GIPR, GREB1, TENM2, PTGFRN, ZNF385A, NPAS3, PRSS16, INKA2, SPEG, RARB, HOXA7, PARD3B, HUNK, PLAAT1, PALMD, XK, CPA4, ABLIM1, IL16, CACNA2D1, GSAP, ROBO2, SLC7A2, DCN, TRANK1, KCNQ1, CARF, HOMER2, YPEL4, TAFA2, YBX2, BTBD19, LRRC8C, LRATD2, JCAD, PCDH15, NID2, TRPC3, TNK1, PAX9, IL21R, MDFI, GTF2IRD2, IFI16, AFAP1L2, CA4, WDR97, BMAL2, ERCC2, ESM1, CCN2, L3MBTL3, LANCL1, PRLR, CD164L2, ATOH1, C11orf87, TEK, PRCD, SMAD9, PLEKHH2, SPMIP4, RGS22, CYS1, CRPPA, GJD3, FZD1, ZCCHC24, VARS2, ZNF662, DNAH2, MVD, PRR5L, PDCD1LG2, FMNL1, TMEM150C, ZDHHC22, HOXA4, GBP1, MDGA2, PCDHGA6, PRSS27, ATP10A, SNAP25, PAPPA2, SLC25A45, EGR1, ADARB1, ELOVL7, RNF122, EPHB2, PDE1C, UGCG, NKX3-1, RNF144B, CNIH2, ADGRA2, CYTH3, VASH2, EPB41L4A, ASB9, NOXA1, RIMKLA, TRIM5, ROR1, DKK2, ZKSCAN3, FGF1, ADORA2A, PWWP3B, DDR1, SALL2, GNAO1, VANGL2, MYCN, TOX, ARHGAP36, IGFN1, ANKFN1, SLC8A1, RCOR2, STON1, ZDHHC15, RHOU, HECW1, ZNF608, DCLK1, ARHGAP28, CTSB, GOLGA8G, ECSCR, INSYN2A, FBLN1, PIANP, CD68, KCNS1, AMH, ARTN, FNDC11, CCN1, IRAG2, TNFRSF25, TMEM169, TANC1, ADRA1B, PLAUR, OCA2, PTRH1, PGBD5, SLITRK4, ARAP3, ZBTB8B, IDO1, JAZF1, GPR161, TNS1, GJA3, GALNT13, DPYSL5, PDGFRL, NFIA, GNG2, HSPB6, CFAP299, LARGE2, G0S2, FBN2, POLR3G, KCNK2, ADAMTS6, CABLES1, DISP2, CBX2, H2AC11, TBX1, H4C15, ARHGAP24, C13orf46, PLEKHO1, SOSTDC1, MOB3B, CD7, GPER1, IL4I1, F2RL2, GALNT14, CYP26B1, BTG2, CHST5, NELL1, MOK, KREMEN1, IRS4, HRK, FZD4, GOLGA8O, BAALC, ROR2, GDPD5, GPR27, HSD17B6, CXCL10, SFMBT2, TP53I11, ABCA4, PURG, CELSR2, PTP4A3, PDE4B, SESN3, PDZD4, CXCL1, BEGAIN, RAMP1, SCN1A, FGF5, GPC4, MYB, CRISPLD1, SAMD4A, CAND2, SLITRK2, ANXA8, ACHE, CLEC2B, ZNF425, EPHB3, CTSL, RASSF2, CYP27A1, FOXP2, CENPV, ANKRD55, PELI2, PRR15, TRAF1, LRCH2, SLC6A15, LRRC75B, GOLGA8F, MYO5B, ACSS1, PM20D2, ZNF554, RTN4R, ADAMTS7, HOXA11, ADAMTS14, TACR1, POC1B-GALNT4, HBEGF, FMOD, PAQR6, LMO4, MKX, PAPPA, PLXNA2, LOXL3, EDIL3, PLA2R1, GCHFR, EMILIN1, FGF9, B3GALNT1, EVC2, KCNU1, CFAP47, DENND2B, C1orf116, BAZ2B, CISH, MYL9, ATP2B2, HAPLN3, STEAP1, FCGRT, MEX3B, ZNF711, CHST11, MATN2, PDLIM5, CABCOCO1, APOLD1, CYP24A1, CYBB, MARCHF3, FOXO4, FJX1, KCNS2, CEMIP, IDH2, SLC16A2, PTN, CHRNA9, ZNF385D, COL4A1, DSEL, ZCCHC18, SNTG1, EPHB6, KIAA1549L, LRRCC1, ARSI, UNC5C, DCHS2, ACBD7, H4C14, YPEL3, RAB38, GNG4, PKD1L2, HMOX1, IL13RA2, ABCB1, EPHB1, CGNL1, DACH1, VPS37D, PSG9, NABP1, ARMH4, CASZ1, HRH1, SIRPB1, FAXC, ISM1, CACNB3, HS3ST1, HES4, SLC9A9, ENPP1, ST8SIA2, OLFM2, PLAC8, UBA7, CCDC39, PDZRN3, PNLIPRP3, PROCA1, PLEKHA8, SALL4, CELSR1, KRT81, DPYD, TNNT1, RGS9, TMEFF2, ADGRL3, CSRP2, DTX4, MAP2K6, SHISAL1, MYO15B, ICAM1, HLA-DOB, PHF7, COL5A3, MAP3K10, TTC39C, EPHA6, FAS, SLC29A4, LEPR, RFX8, AMOT, TRIM9, ANPEP, PRAC2, TDRP, BTC, PMEPA1, COL8A1, DRAXIN, RAB26, GRB14, ARNT2, ANGPTL4, PHYHD1, DOK4, CTPS2, PLCXD2, TRABD2A, TNIP3, CLMP, BLVRA, PCOLCE, PCDHB15, ATP9B, HOXA13, NFKBIZ, PCYT1B, PLCD4, CNRIP1, PERM1, SEMA7A, STOX1, PROB1, LGI2, CTTNBP2, GPRC5B, RIPK4, SERPINB2, COL6A1, HK2, GGT5, STBD1, KRABD2, SHC4, CAMK1D, PCDHB13, ITGB3, BCL11A, ADGRB1, TM7SF2, NDNF, TMSB15A, GATA6, PALM, FIGN, SPHK1, DNAJC6, LRP1B, TFPI2, TMSB4X, PRSS12, TNS2, PHEX, GATA5, SDC4, MMP3, ALOX12B, TUBB4A, LINGO1, SLC16A7, TIMP4, DOC2B, CD74, SYTL5, ZNF732, TTLL1, ADCY7, NLRP1, GAS2, EFHD1, ARL4D, LIMS3, LRIG1, SMOX, PDGFRA, HTR1B, ABI3BP, TMEM160, TBCE, FHOD3, MCF2L, COL23A1, THBS2, MSR1, EMILIN2, F2R, NCALD, ACP6, LIPG, GLCCI1, ADTRP, IL1RAP, S1PR1, CCBE1, PDZD7, PINX1, PCDHGA1, BHMT2, SEMA6C, TUNAR, IFNGR1, CD274, MAGED4, CDH10, STEAP3, S1PR5, PDE2A, KIF21B, RASA4, ADAMTS19, CREB5, WNT16, TUBA1A, DBP, TNFRSF6B, THRA, MMP25, EFNA4, APBB1IP, CDH18, HOXB13, MASP1, NPAS2, IL36RN, CORO2A, SPOCK3, MACROH2A2, TMTC2, PRPH, IL33R, FGF12, ARRB1, ZBTB20, OSMR, KIAA0408, HIP1R, DSE, FNDC1, ASTN1, MAOB, KCNAB2, PSG2, FAM120C, CCND1, ACE, MMP14, DISC1, ENPP2, ELAVL3, CALHM5, PLK2, MAGED2, VASN, ALDH6A1, UBE2QL1, ZNF618, LRRC8B, FBLN2, FRAS1, RCAN3, ZNF821, NMRK1, IFTAP, PDLIM3, BTBD3, SEPTIN3, INSM2, CFH, GLIS1, SMO, NEU4, KCTD12, CADM4, COL19A1, PCDHB5, MAGED4B, PDZD2, ASB5, CELF5, SCN4B, HCAR1, DLK1, PPEF1, H3C10, NPR3, KRCC1, ABCA9, ST3GAL5, BARX2, ATP9A, AMPD3, ALDH3A1, SCG2, CDKL5, SAMD14, DEMA1, ANOS1, EID3, LRRC17, FZD8, ARHGDIB, PDE8B, KCNG1, HOXA3, PRRX1, ANXA8L1, PHYHIPL, NAV3, GALNT10, ODAD2, RBM47, IDNK, PSG5, CLIC2, MOXD1, FLT4, CXCL2, HHIP, PPARGC1A, DLC1, STX1A, SLC2A10, MCC, SPOCD1, MLYCD, BMF, ELAVL2, CLDN1, PSD4, PLXDC1, HPD, TGM2, HOXD9, CCDC149, GSTA2, ELN, GTF2IRD2B, BTN3A3, FSCN1, NES, LMO7, ARG2, TNFRSF12A, CPM, NECAB2, SORT1, SRCIN1, ITGA1, CHAC1, TMEM45A, CACNA1E, ADGRG1, IZUMO1, LIMK1, PTGFR, POLR3GL, TMEM178B, SLC16A14, CDH6, GPR87, KLC4, BCL2A1, ARHGAP22, GLI2, TRIL, ATP2A3, PRXL2A, AASS, SOX11, OPHN1, BTNL8, PICK1, TAPBPL, ARHGEF37, VLDLR, INPP5J, ACADSB, MME, COL4A4, TVP23C-CDRT4, CEND1, PGM5, KMO, HR, TMEM26, SLC1A4, CHD5, IL4R, ADD3, SRPX, ACTA2, ATP8B1, GRIN2A, DPYSL3, BEX3, RNASE4, FANCF, BGN, RGS3, DYNLT2B, TEX19, HFE, PRRX2, FLRT2, NCAM2, TLR3, GLIPR1, FOSL1, EMB, CXCL8, AOX1, ADAMTS12, CLSTN2, NRG1, KIAA0825, NYNRIN, ARSL, ENC1, ADM2, CDC42EP5, MRPS6, SIRPG, EPHA5, NREP, BCAT1, VASH1, PPM1L, C1RL, PIK3AP1, XAF1, GPNMB, RFLNA, FMC1-LUC7L2, SRGAP3, SLC4A4, SELENOV, H2BC17, SDR16C5, SEMA3A, SCN3A, PIEZO2, NRP1, VCAN, COL1A1, RHOBTB1, COL6A2, FGD6, C20orf204, OLR1, HTR1D, ZNF362, GPX7, MAGEB17, COL21A1, RBP4, SULF2, MALL, DRGX, KAZALD1, MEX3A, NCEH1, PERP, PREX1, NLRP11, BOC, ETV1, VAT1L, YPEL1, TINCR, DMTN, GALNT5, NDRG2, TLE3, STC1, CYGB, GALR1, CHI3L1, RNF207, EGLN3, MAP10, MGAT3, LCN2, PSD3, TRIM55, KIF5C, CCDC74B, NEDD9, ADGRG2, BMP5, SEMA5A, VGF, FDXR, SLIT3, GRM4, SDC2, PRKCH, SVIP, LPIN1, WSCD1, HSD17B11, IGLON5, BDKRB1, OPRL1, GPRC5C, SPON2, H4C9, DCHS1, PPFIA2, PRR7, QRFPR, FRAT1, SLC19A3, LYSMD4, LYPD6, MATCAP2, LRRC37A3, INPP4B, CD163L1, RGS4, NIPSNAP1, KCNB1, CSMD1, ANK3, GLT8D2, GNG7, ALX1, TSKU, KALRN, DLG3, ENPP4, RRAD, TEX13C, KCNIP1, BACE1, GLI1, LITAF, FMN1, RAPGEF4, CIITA, DISP3, STK32B, TGFB3, CHI3L2, NIPAL3, GLIPR2, SERPINB7, THNSL2, ADAMTS13, WNT3, CA11, DMRT3, ZNF320, HS6ST3, ARHGAP6, BDNF, INHBA, PRICKLE1, TP73, DOCK3, HAND2, LRAT, GPC3, ADGRF1, CDK14, AKAP5, SKAP2, CLSTN3, COL9A3, ISL1, SLC25A21, SPON1, LHX8, PCDHA10, BTNL9, NT5E, SLC29A3, RIMS2, CCN4, CALB2, SERTAD4, CARD11, COL11A2, PITPNC1, RIPOR3, MTARC2, LFNG, LRRIQ1, MLLT11, FAM216B, GRTP1, RGMA, POU6F1, KLHL7, ADCY5, MYLK4, RND2, CPE, ACSF2, TRPV4, DLX3, NTNG1, SOX15, ZBED3, ZC3H12B, ECE1, IGFBP2, SH3PXD2B, CYFIP2, ALDH5A1, SAMD12, LMCD1, SHISA2, FAM8A1, ADAMTS9, BFSP1, MRAS, PLCL1, DDIT4, CNGB1, HOXA5, PI15, JDP2, MMP11, RGMB, ANTXR2, ZP4, EFNA2, DNAJC12, IGSF9, GRIP1, CRABP1, C2CD2, HLX, PLPP3, ZFP92, POLR1G, ZNF597, GBP2, ANO1, ARHGEF4, HOXA10, PSG1, DACT1, NKAIN1, DOCK5, DIO2, DOK1, XDH, SP8, HSD17B13, WIPF1, STEAP2, SLC5A3, SOBP, GARIN5A, PCDHGA10, BMP8B, NOL4L, HOXA9, FAM171A2, OLFML3, PLAC9, CES4A, NYAP1, PRDM11, CHRM3, GAREM1, RHOJ, PSORS1C1, RNF152, HNRNPA1L3, TM4SF18, AHR, FAM117B, BMP7, APOL6, CHRDL1, PMF1-BGLAP, JHY, TCEAL8, FRY, RIMS3, ARK2C, ZNF862, LSAMP, CASTOR2, CHST6, GPR162, DGKA, PDGFRB, RTN1, SFRP2, SPTBN2, TMC6, SLITRK6, ALCAM, ZNF713, LRATD1, RASA4B, TC2N, FAAH2, HES2, TMEM220, CHN1, RPS6KA2, CCNA1, DNMT3A, SBK1, BRINP3, MEF2C, EPSTI1, CLDN7, CASTOR1, JAM2, ST8SIA1, PIK3C2B, C5, PLEKHN1, MMP1, NR0B1, GRIN1, CDCP1, SLC44A5, FBXW4, CLDN11, FAM117A, EFNB2, ATL1, FHL3, SLC16A4, LAYN, CHRDL2, ROBO4, BDH2, APLN, SIM1, CERS4, TCP11L2, CHL1, PCDH20, DCC, ADAMTS15, ZFPM2, H1-2, MAP3K5, BMP3, DOCK8, BRSK2, HOXC4, DLX4, HPGD, BMPR1B, FIBIN, CLIP4, GAL3ST4, CD82, DCLK3, GFRA1, PRSS36, PLEKHA7, ACTN2, FREM2, ZNF843, MARCHF9, CXCL3, ARMCX4, MOV10L1, CES3, AGAP2, RSPH1, HIVEP3, ABCA1, HLF, WFIKKN1, COLEC12, HSPE1-MOB4, RBP1, KIF3C, ZNF665, TCEAL9, GABARAPL1, LAMA2, GPC2, CDKN1C, ACP7, SORCS1, YPEL2, RAP1GAP, LRRTM1, MPP4, LMO2, CSF1, ITGA11, PRRT2, STEAP1B, SRGN, HOXA1, SLC15A2, CD109, CCDC126, LANCL3, EXD3, DOK6, ARHGAP4, SLC7A8, SUSD5, PRDM8, IL7R, RASL12
Column: ijbsv21p2201s2.xlsx-S7_BT549_control-FAT1_OE-gene_name

Genes (1017): CD109, GDF2, RSPO1, IL2, MMP3, IGSF10, TGFB2, SEMA3E, SERPINB8, S100G, S100A13, REG4, TGM5, CNTF, ITLN2, MXRA5, C1QB, IL20, HMCN1, THBS3, FGF1, GDF11, LAMC2, FRAS1, SPARCL1, TGFA, WNT9A, WIF1, CELA3B, LGALS3, SDC2, COL1A2, C1QC, IFNG, TNFSF18, ANGPTL1, HABP2, COL26A1, COL18A1, CCN4, SDC3, LTBP1, IGFBP6, CLEC4C, CRLF1, ABI3BP, HSPG2, CLEC10A, COL12A1, SLIT2, CSPG4, IFNK, CCL27, CCL2, ADAMTS10, PDGFC, LAMA3, WNT3A, IL17A, IGFBP4, PLXNB3, CCL3, CLEC11A, C1QA, SEMA5A, LOXL1, GDF7, CSH2, DCN, EPYC, ANOS1, CTSD, PAMR1, HMSD, LMAN1, IL12B, CCL15, NODAL, CD209, MFAP1, CELA2B, COL9A3, CLEC20A, PRSS12, SBSPON, CELA3A, COL3A1, CLEC4G, C1QTNF5, EGLN2, PXDNL, OMD, CSF3, FBN3, COL4A4, CTSL, ADAM2, CRIM1, FCN1, DPT, MMP17, TSKU, IFNA13, SERPINA10, TNFSF14, FGF7, CTSF, MUC17, COL8A1, HPSE, OPTC, LAMC1, IGFBP5, ITIH5, FLT3LG, FREM1, WNT7B, MMP13, PARM1, CCL8, CCL11, HPX, NGLY1, PLXNA1, SERPINB5, LGI3, CLEC5A, LGALS2, FLG, SEMA4B, EREG, A2M, VWC2L, NPNT, LGALS14, ADAMTS15, CLEC6A, COL17A1, IL1RN, SERPINA12, WNT5A, C1QL2, HHIP, ADAMDEC1, TLL1, SRPX, CFC1, COL22A1, EMID1, ADIPOQ, TNFSF4, EMILIN1, COL23A1, CCN5, MMP10, MUC7, FGFBP1, CRISPLD1, CSTB, TECTA, CCL3L3, MUC13, IL1B, CLEC4D, CRELD1, DHH, COL6A3, TIMP2, ADAM28, IL37, CLEC3B, FGG, CTSW, SPON1, TGM2, LEFTY2, LGI4, COL21A1, IL6, CST2, IL17D, IL13, CCL22, CLEC3A, PODN, GAS6, HYAL1, SFRP4, SEMA4C, CCL17, IFNA2, PRG3, IMPG2, MEGF10, COL4A5, F13B, S100A1, GH2, LAMA1, PAPLN, REG3A, COL24A1, NELL1, LTBP2, SPARC, SERPINB13, MATN4, ITIH3, CBLN4, CCL24, FGF16, CCL20, ADAMTS16, IL16, SERPING1, S100A16, IGF2, AREG, NYX, KITLG, GDF3, AMELY, TNFSF9, SEMA3C, S100Z, MATN2, ANGPTL2, FGF18, ANGPTL4, IL18, CXCL6, EGFL7, IFNA16, MMP25, TNFSF13, NTF3, P4HA3, FGF14, BMP6, FGF12, MUC4, P3H2, ADAMTS18, CCBE1, CLEC19A, XCL1, NTN4, EBI3, SDC4, IL1A, P4HA1, SEMA3A, C1QTNF8, MFGE8, SERPINA7, CILP, BGLAP, FGFBP2, IFNB1, NID1, ANXA4, GPC6, CSF2, COL13A1, ZPLD1, NTN5, MMP1, MUC2, CSHL1, TIMP1, COL19A1, HCFC2, ADAM20, IL17F, COLQ, HAPLN4, HYAL3, EFEMP1, CSF1, IL9, LUM, CLEC18C, ZP3, GPC5, WNT5B, OGFOD2, EGFLAM, VWC2, FNDC8, C1QTNF6, CRNN, WNT9B, MMP24, SERPINB7, CSH1, CCL1, ADAMTS7, CCL25, IHH, MEGF9, ADAM21, SEMA4D, GLDN, SEMA6A, SERPINA11, CCL7, PCSK6, IGFBP2, IL7, CXCL8, FGF5, LEFTY1, TINAG, LGI1, RSPO4, CLEC4A, MUC5B, COL6A1, SERPINB10, PLAT, COL5A3, LPA, REG1A, SERPINA3, THSD4, SEMA3F, WNT3, ANXA13, MMP14, ISM2, ADAM33, LGALS13, RELN, CTHRC1, ADAM23, ADAM7, MFAP2, NTF4, NID2, GPC4, FGA, PSPN, ADAMTSL5, AMBP, MUC6, BMP7, IL15, VWA1, ADAM12, TLL2, IGF1, ITIH1, COL2A1, BCAN, CCL4L1, INSL5, HAPLN3, MASP2, ADAM22, FSTL3, EGLN1, HYAL2, ISM1, C17orf58, PF4, EPO, ADAMTS2, TNFSF13B, ST14, CCL14, HCFC1, COL16A1, ADAM29, FN1, CXCL3, PTN, EDIL3, PF4V1, FNDC1, DMBT1, S100A5, EYS, IFNE, LGALS12, CCL5, AGRN, SVEP1, IFNA17, INS-IGF2, OIT3, CTSG, OVGP1, ADAMTSL2, SFTPA1, SFRP2, GDF1, VIT, PLOD2, CXCL1, IL24, HAPLN2, NGF, COLEC10, C1QTNF9, CRIPTO, COL1A1, BGN, MMP21, CLEC14A, LAMC3, LAMA2, FSTL1, FGF11, MDK, SFTA2, CHRDL2, MMP28, XCL2, SLIT1, SLPI, PCSK5, CRELD2, TNFSF10, IFNA14, SERPIND1, GREM1, BMP3, LOXL3, A2ML1, AMH, COL7A1, ITIH6, NRG4, ADAMTS9, COL5A1, SERPINI2, ADAMTS6, F12, INHBC, ELFN1, SCUBE2, MATN3, MFAP3, MMRN1, SEMA5B, SEMA4F, F2, SERPINA1, FASLG, CSPG5, IFNA21, CST6, VWF, ANGPT2, CCN6, S100P, CLEC12B, COMP, HRNR, PLXNB2, IL4, IL25, TNFSF12, SERPINE3, CBLN3, NRG3, COL28A1, ADAMTS20, IL12A, F7, LAMB2, SFTPC, GDF9, C1QTNF1, PAPPA, OPRPN, SERPINA5, CLEC17A, SERPINC1, FGF4, WNT6, ADAM8, ADAMTS13, CELA1, VEGFD, LTA, GDF5, HAPLN1, IGFBP1, HTRA3, IFNA10, ADAMTSL4, PLXNA3, CXCL9, CTSE, ADAMTS3, CXCL14, INHBE, SCUBE1, PRG4, FGF10, SRGN, COL6A2, ANXA10, POMZP3, VWA5B1, TNFAIP6, ECM1, SFTPA2, GH1, TIMP4, CLC, CST3, WNT7A, S100A7A, ELANE, CLEC4F, LOXL2, TGM1, CST8, IL38, TGM7, MMP16, CTSS, CLEC2A, VEGFA, C1QTNF4, HTRA4, CRHBP, CLEC2L, FGF17, GRIFIN, VWA5B2, VTN, INHBB, CCL4L2, FNDC7, LGALSL, CX3CL1, COL9A1, CTSC, VWA3A, SPOCK2, CLEC12A, WNT2, PDGFD, LOX, SDC1, COL8A2, IL36B, FCN3, FGF13, ELSPBP1, EMILIN3, CFC1B, FBN1, COLEC12, CPAMD8, HYAL4, TINAGL1, ANXA8, MGP, CBLN1, IFNA1, PLXND1, CCN2, SPAM1, ZFP91, ANGPTL7, CLEC9A, PRG2, CLEC4M, ACAN, SEMA6B, TGFBI, CLEC18B, SPOCK3, WNT4, TGFB1, LEP, ADAM10, SEMA4G, IL10, COL6A6, PXDN, VWA3B, MMRN2, MMP19, PCOLCE, FGF23, IL34, ADAM18, PODNL1, MMP8, CST1, WNT10B, TNFSF8, EMILIN2, INHA, SRPX2, CDCP2, ANXA8L1, PCOLCE2, EGFL8, WNT8A, SERPINF1, ARTN, ADAMTS12, SCUBE3, F13A1, SMOC2, MUC8, SMOC1, FMOD, CTSZ, BTC, IL17B, FGF20, WNT10A, ASTL, SERPINE2, ANXA7, CLEC18A, ITIH4, EDA, S100A8, BRINP2, HPSE2, PLAU, PLXDC2, CHRDL1, EGF, CBLN2, VWDE, COL25A1, PI3, FGF2, ANGPT1, BMP5, ELFN2, THBS1, NTNG2, C1QTNF2, COL5A2, MBL2, CLEC4E, ANGPTL3, IFNA8, P3H3, GPC3, FREM3, NTN3, WFIKKN1, ADAM17, CST9, SPP1, SNED1, S100A14, LGALS9C, KERA, ADAMTSL1, ADAM19, F10, KNG1, MUC20, ADAM32, NELL2, CPN2, CCL21, F9, CRLF3, NDNF, ADAM15, INTS14, LGALS16, TCHH, ANXA1, ANGPTL6, ANXA2, SERPINI1, TNFSF12-TNFSF13, CLEC1A, ADAM9, FBLN2, PGF, OGFOD1, LAMA4, GDF15, ECM2, FCN2, MUC19, MUC12, C1QL3, HTRA1, BMP10, LGALS1, HGFAC, IL17C, IL22, VWA2, CSTL1, MMP27, IL5, IL19, MMP26, MMP2, IL36RN, PLXNB1, MEGF8, REG1B, INSL3, EPGN, COLEC11, OGFOD3, SERPINF2, CST7, MEGF6, FGB, TGFB3, EGFL6, SERPINB6, SERPINA9, PLG, MUC15, HRG, BDNF, OTOG, CXCL13, FBLN7, ADAMTS1, ANXA11, BMPER, P3H1, IFNA5, ZP4, MEGF11, VEGFB, TMPRSS15, DMP1, IFNA7, GDNF, CXCL5, SEMA7A, MMP11, INSL6, CST11, IGFALS, INTS6L, TSPEAR, VWA7, CCL23, SPON2, PLOD1, FST, TIMP3, CXCL10, C1QL4, SEMA4A, ELN, HMCN2, LAMB4, C1QTNF7, NTN1, TNN, LAMB1, SERPINE1, MMP7, GPC1, SULF1, BMP4, ADAMTS14, IGFBPL1, CHAD, VEGFC, P4HA2, ADAMTS5, BMP2, MEPE, IL26, RSPO3, IL23A, THPO, IL36A, SEMA3G, RPTN, LAMB3, P4HTM, WNT11, COL15A1, LOXL4, FGF8, CTF1, S100A3, MMP20, CCL18, COL11A1, NCAN, LTBP4, GPC2, MST1, CCL13, ANXA9, THBS4, LIF, ADAMTSL3, PIK3IP1, PRSS3, SERPINB2, FGF22, CXCL11, INS, LTBP3, CLEC2B, LGI2, DSPP, FGF6, BRINP3, LRG1, IL3, MATN1, COL4A6, SERPINB11, SHH, KCP, COL20A1, PRSS2, CELA2A, MUC5AC, LAMA5, ITLN1, SLIT3, TGM3, MEP1B, ADAMTS17, ADAMTS4, WNT16, SERPINB9, MASP1, COL11A2, WNT1, FGF9, TGM4, CLEC2D, CLEC1B, C1QL1, NRTN, IGFBP3, ADAM11, AGT, HBEGF, AMELX, ESM1, WNT8B, ITIH2, CTSA, BSPH1, FGF21, FRZB, FBN2, SPOCK1, NRG2, MFAP4, PPBP, S100A6, CXCL12, ZP1, SERPINB3, PRELP, EMCN, C1QTNF3, KAZALD1, MUC1, CST9L, LGALS4, WNT2B, WFIKKN2, IFNA6, EFEMP2, KY, MMP9, CTSV, OSM, THBS2, COL9A2, OGN, GDF10, BMP8A, ASPN, CCL4, ANXA3, S100B, NTNG1, FGF19, SEMA6C, CTSO, SERPINB1, HGF, MMP15, ANGPTL5, LGALS8, SEMA3B, CLEC7A, IL36G, PLXNA2, TNR, PLXDC1, S100A4, ANGPT4, CILP2, CHADL, PZP, SFTPD, ADAMTS19, S100A2, POSTN, IFNW1, PLOD3, CRISPLD2, CTSK, CTSB, AMBN, ADAMTS8, LGALS7, MUC16, SERPINA4, PDGFB, BMP15, ANXA5, PDGFA, CXCL2, LTB, COL4A1, AEBP1, S100A12, TNFSF15, OTOL1, COL14A1, FLG2, TECTB, BMP8B, LGALS9B, VWCE, PAPPA2, REG3G, S100A10, SERPINA2, SERPINA6, ANXA6, MUC3A, TCHHL1, CLCF1, CCL16, SFRP5, SEMA6D, FREM2, CST4, COL27A1, SERPINB4, NRG1, IMPG1, SFRP1, ZP2, FBLN1, COL10A1, TNC, S100A9, PRL, CSTA, MEP1A, IL11, COL4A3, S100A11, MUCL1, CCL19, CCL26, MSTN, TNFSF11, FGL1, EGLN3, S100A7, ADAM30, CHRD, SEMA3D, CTSH, LGALS9, TNXB, FBLN5, CST5, FGFBP3, MFAP5, SFTPB, CCN1, PLXNC1, VWA5A, PLXNA4, MMP23B, SULF2, TNF, GDF6, COL6A5, BMP1, COL4A2, SERPINH1, RSPO2, IFNA4, MUC21, SERPINB12, TGM6, FGL2, CCL28, TPO, MMP12, INHBA, FGF3, IBSP, COCH, IGFBP7
Column: ijbsv21p2201s2.xlsx-S8_Matrisome-Gene_symbol_official_Entrez_Gene_except_gene_A6NLB4_custom_OVOS1_OVOS2_UniProt

Genes (969): IL36RN, CST9, ITIH6, ADIPOQ, SRPX, PRG3, C1QTNF3, HYAL2, FGF21, LRG1, CILP2, SERPINB1, ECM2, FSTL1, LGALS8, IL36G, NID1, FGA, PLXNC1, PRL, CST9L, PLOD3, WNT8B, WNT1, ANXA4, LAMC3, RSPO1, PDGFB, MUC1, CELA3A, SCUBE2, FNDC1, HGF, MUC12, FGF8, HABP2, LOXL1, ADAMTS10, LOXL3, IL1B, SERPINB7, SERPINB3, MMP14, ADAM8, CLEC11A, COL22A1, SERPINF2, CLEC4F, LOX, MXRA5, CSF3, SPATA13, TECTA, MEP1A, P3H2, CBLN2, HTRA4, HRG, ARTN, CLEC1B, FGFBP3, NODAL, SEMA5B, SDC3, MMP1, TPO, CSH2, LTBP2, EPO, WNT6, LAMA2, CLC, TGFB2, LGI4, FBN2, HCFC2, FGFBP1, CRELD2, SCUBE3, SERPINA7, IL13, S100A16, MFGE8, NTF3, COL19A1, OTOL1, FBLN1, CTSK, SERPINB5, WNT2B, CBLN3, IL6, PSPN, COL7A1, RELN, CSPG4, LGALS9C, BMP10, ANXA3, CXCL11, NRG1, COL16A1, CTSB, TNFSF4, HMSD, ITIH1, REG4, CSHL1, CLEC4A, IL1A, COL3A1, SERPINB12, ASTL, KITLG, PRSS12, CST8, ANGPTL7, ANGPTL3, LGI2, MEGF6, PLXNA4, MFAP4, MMP10, IL36A, S100A6, MUC7, CBLN1, KAZALD1, VEGFC, SEMA3B, COL20A1, FGFBP2, MUC5B, COL15A1, CSPG5, OIT3, PRG2, ITIH4, SPOCK2, IGFBP1, FGF14, CCL27, COL11A1, COL5A2, IL17C, SEMA6B, C1QA, VEGFD, LAMA5, XCL2, P3H1, CCL8, FGF13, F13B, SEMA3A, IGFBP2, SEMA3G, FGF17, CXCL10, SEMA3E, S100A8, VWC2L, IFNA7, ABI3BP, FCN1, PLXNA2, EGLN1, CCN5, VWA5A, FREM3, COL6A1, TNFSF10, CLEC4E, REG3G, FNDC8, ADAM12, ELSPBP1, IL18, FGB, ADAM9, WNT11, CRISPLD2, COL6A6, SERPINA5, SLIT3, TSKU, OSM, ADAMTS2, NDNF, BMP15, COL4A2, IGFBP6, TLL2, BMP3, BRINP2, CXCL6, CXCL12, CST7, WNT3, ADAMTSL3, SPOCK3, EGFL6, EFEMP1, OPTC, WNT8A, POMZP3, CELA2B, CHADL, MEGF10, TINAGL1, CXCL9, DPT, PARM1, CTSC, MUC2, LGALS12, GDF5, HSPG2, IL5, FASLG, MMP8, AMELY, CLEC2L, HYAL1, KNG1, ZP3, SCUBE1, CLEC2A, CLEC2B, LGALS4, CSTL1, INSL5, ZP4, CLEC18C, CTHRC1, AREG, SBSPON, PF4V1, MMP25, C1QL4, GPC1, NRG3, COL14A1, S100A14, WNT3A, THBS2, COL4A1, PLXDC2, SPON2, CLEC2D, MFAP1, VWC2, LIF, LAMB1, LAMB2, FGF12, AMBP, TGM2, GREM1, IBSP, F10, IFNG, PLOD2, IL12B, LGALS1, SLIT1, FGF18, CLEC3B, C1QTNF6, NTN1, FBLN7, SHH, CPN2, BMP7, PLXND1, PDGFA, CFC1, LGI1, PPT2, BCAN, S100A10, NRG4, FBN1, IGFALS, SERPINA6, TGFB3, TGFBI, VWA1, HAPLN3, FGF3, DHH, SERPINA4, MATN4, SERPINB13, ADAM7, F12, OVGP1, FLG2, REG1A, PPBP, ANGPTL6, ADAMTS12, MMP3, C1QTNF5, VWA3B, ANGPTL4, IL26, CCN2, ADAM23, GDF11, SPARCL1, TCHHL1, PTN, WNT16, MATN1, ESM1, ADAMTS16, TIMP4, WFIKKN2, SEMA4C, IGSF10, HAPLN2, SNED1, VCAN, S100A9, PCOLCE, GDNF, ADAM29, WNT5A, RSPO4, RPTN, THPO, HMCN1, COLEC11, SPAM1, SEMA3C, MMP9, TLL1, MFAP3, MEGF9, COL4A6, NGLY1, GPC4, PRELP, HPSE2, JAK3, MMP24, VEGFB, CCL2, BMP6, LAMB3, FMOD, C1QB, BMP5, EMILIN2, S100A7A, F13A1, MMP11, GAS6, TGFA, VWA7, SDC4, SFTPA1, MEPE, TGM3, SERPINB8, ADAMDEC1, IL19, CHAD, COL4A4, IFNA14, PLXDC1, COL8A2, IGF2, CLEC18A, CCBE1, CRLF3, MUCL1, CLEC4D, PGF, SERPINF1, S100A12, ANXA13, COCH, FGF10, OPRPN, OTOG, IFNW1, EPYC, ADAM15, TNF, CCL24, SULF1, S100A4, IGFBP5, CSF2, REG1B, IGF1, TIMP1, CDCP2, GDF3, HYAL4, CCL26, TCHH, COL4A3, FGF19, FGF20, C1QTNF7, OGFOD2, CCL25, CELA2A, CCL11, CCN6, INHBB, CTSF, CCL1, CLEC18B, ITIH3, PLXNA3, SERPINI2, CLEC4M, LTB, FGF16, HHIP, LAMC1, SEMA3D, ADAM21, CCL13, AEBP1, ADAMTS8, FGF11, ADAMTSL4, S100A13, A2ML1, SFRP4, MUC15, CLEC4G, SERPINB11, CLEC6A, COL9A2, CILP, COLEC10, TGM1, TNC, LAMA4, CLEC9A, INTS6L, SERPING1, ANGPTL2, TGM7, TECTB, PDGFC, TNFSF14, OGFOD1, SERPINB9, LGALS13, ADAM2, NYX, P4HA3, SEMA6A, COL17A1, CCN4, GDF15, LTBP3, MUC4, SERPINE2, THBS3, KY, FGG, LAMA3, IFNA21, IL3, CRIM1, CXCL3, IFNA16, C1QTNF2, CXCL13, MEP1B, SEMA4A, ADAMTS13, CST2, TGM4, WNT5B, PCOLCE2, MMRN1, FGF5, EDIL3, CTSG, PODN, CPAMD8, PLAT, SMOC2, ADAM33, SEMA6C, CCN1, CCL21, THBS1, FLT3LG, FBLN5, HAPLN1, IL36B, SERPINA11, PXDNL, P4HTM, ANXA5, PLOD1, PMF1, HAPLN4, SERPINA12, IL23A, ADAMTS4, LPA, LOXL4, SERPINH1, CTSL, COLEC12, CXCL14, MMP16, SERPINB6, GPC5, TGFB1, SFTPD, PIK3IP1, IFNA17, ADAMTS14, IL11, ADAMTS18, SEMA4F, CLEC4C, NTNG1, PYCR2, LTBP4, IL7, PLAU, COL23A1, MMP17, CTSE, IFNB1, LAMB4, CXCL2, BMP1, ADAMTSL5, NPNT, VWA5B2, GDF6, CTSV, ADAMTS5, MUC17, ANGPT4, CTSZ, INS-IGF2, WNT2, ANXA10, MMP23B, IL4, ASPN, MMP15, BTC, COL11A2, ZP1, LTBP1, COL27A1, HRNR, S100A1, LTA, COL21A1, COL12A1, CCL28, SRGN, IL10, GPC6, CCN3, CLEC17A, MBL2, MUC21, ELN, CCL7, VWF, SERPINA1, HGFAC, COL18A1, ADAM20, SERPINB2, INSL6, BRINP3, IMPG2, CXCL1, TNFSF13B, IGFBP4, EFEMP2, WNT10A, ANOS1, FGF9, VTN, AMBN, MMRN2, MMP19, C1QL2, S100Z, SFTPA2, CRHBP, IL2, ANXA11, HPSE, COL5A1, F7, FRZB, ISM2, PDGFD, CSF1, FGF7, ITIH2, COMP, TSPEAR, ADAMTS17, LGALS7, SEMA3F, TNFSF15, COL6A2, S100B, ELANE, GDF7, TGM5, CRLF1, ANGPTL1, PZP, CRNN, COL13A1, EYS, MMP13, EMCN, CXCL5, SVEP1, LGALS14, TNFSF11, LAMA1, SDC1, OGN, IGFBPL1, FNDC7, CCL22, C1QTNF9B, FGF6, CST3, EGF, POSTN, COL2A1, CTSD, CXCL8, C1QC, CST4, CCL17, FGL2, CSTB, ANGPTL5, SERPINC1, FGF23, LAMC2, C1QTNF1, MSTN, ADAMTS7, MUC6, VWA2, IL34, LGALS9B, ADAM22, SEMA4G, PLXNB3, BGN, ANXA2, ANXA1, MMP2, BDNF, S100A7, SPP1, WNT7A, HTRA3, LGI3, CFC1B, MMP26, AGRN, TGM6, C1QTNF4, IL17B, TNFSF9, CTSS, S100A3, SEMA4D, COLQ, EMILIN3, ZP2, SEMA4B, P3H3, HTRA1, FGF4, WNT9B, ITLN1, COL5A3, INTS14, MEGF11, CHRD, COL28A1, VEGFA, FCN2, TNR, BMPER, MMP20, EDA, IFNK, TNXB, AMH, ELFN2, TINAG, ADAMTS1, ZPLD1, INHBC, CELA1, RSPO2, LMAN1, SFRP1, CTSA, COL9A3, NCAN, SMOC1, EMILIN1, FST, HYAL3, ECM1, ADAM28, NRG2, COL1A1, THSD4, HCFC1, TNFSF18, DCN, IFNA2, PLXNA1, PAPPA, HBEGF, CLEC14A, LOXL2, MGP, TNN, COL1A2, PXDN, FLG, CST11, C1QL3, CLEC10A, ITLN2, C1QL1, REG3A, PRSS3, ADAM11, COL6A3, CLEC12A, NTN4, WIF1, S100A11, CELA3B, LEP, IL17A, SEMA6D, IGFBP7, WNT7B, IFNA5, IFNA1, SERPINB4, IL24, CHRDL1, FBN3, SFRP5, CLCF1, ANGPT1, BSPH1, MMP27, NGF, INHBE, MST1, ST14, MEGF8, GPC2, ADAM18, LGALS9, ADAM19, ADAMTS9, IL15, IGFBP3, ADAM10, FGF2, SLPI, S100G, MATN3, CD209, GH2, IMPG1, MUC20, FGL1, GDF9, SFRP2, SFTPC, IL17F, SERPIND1, COL25A1, EGLN3, CCL20, CHRDL2, PLG, MASP2, ITIH5, PLXNB1, IL17D, DMP1, MUC16, ADAM17, CLEC1A, AGT, ZFP91, SPARC, NRTN, P4HA1, DMBT1, S100P, GDF1, WNT10B, ANXA9, IL22, AMELX, MMP21, SFTPB, CD109, WNT4, EREG, F2, COL24A1, INHBA, CST1, COL26A1, BMP8A, ADAMTS19, FCN3, FREM1, ADAMTS15, PF4, CRISPLD1, COL4A5, FGF22, COL10A1, SERPINE1, ADAMTSL2, WNT9A, IFNA4, PCSK6, IL25, IFNA6, ADAMTS3, SEMA5A, F9, MASP1, ADAM30, SERPINA3, ADAM32, IL9, INHA, C1QTNF8, TNFAIP6, SLIT2, CCL19, ADAMTS6, NELL1, BMP2, VWDE, PAPPA2, VWA3A, PLXNB2, EPGN, PAMR1, ADAMTSL1, HPX, A2M, S100A5, C17orf58, VWCE, CST6, CLEC3A, THBS4, VIT, CLEC7A, CTSH, IL1RN, EGFLAM, IL16, NID2, PCSK5, COL8A1, GLDN, CX3CL1, VWA5B1, GPC3, FSTL3, TIMP3, P4HA2, COL9A1, LUM, MFAP2, MFAP5, CTF1, SERPINI1, MUC13, IFNA13, SULF2, LEFTY2, TNFSF13, NTNG2, IHH, PI3, SFTA2, SERPINA9, ANGPT2, EMID1, NELL2, OMD, MMP7, TNFSF8, CBLN4, FN1, KERA, PODNL1, RSPO3, SPOCK1, NTN5, ANXA6, ANXA7, WFIKKN1, SERPINA10, TIMP2, IL37, CRELD1, LGALS3, CSTA, SDC2, CSH1, S100A2, IL20, LGALS2, EBI3, BMP4, FBLN2, DSPP, ISM1, PAPLN, LGALSL, CTSW, IFNA10, FGF1, IFNA8, SEMA7A, NTN3, IL38, OGFOD3, FREM2, BMP8B, CST5, IL12A, EGFL7, SRPX2, XCL1, MDK, TMPRSS15
Column: ijbsv21p2201s2.xlsx-S8_Matrisome-Gene_identifier_Ensembl

Paper: PMC11900804 (part 2 of 2)
